Gene lists read by software from the paper's tables and supplementary files (Rummagene). Names were converted to human gene symbols, whatever the organism studied; row order is not kept.

Genes (10): BCL2L1, CD27, CD3D, CD3E, IFNG, ITGB1, LAMA5, PPARG, PRKCA, PTK2
Column: qfaf056.nxml-Table_1-Exposure

Genes (2310): ABAT, ABCA1, ABCA13, ABCA2, ABCA3, ABCA7, ABCB1, ABCB4, ABCB8, ABCC1, ABCC10, ABCC2, ABCC3, ABCC4, ABCC5, ABCC6, ABCG1, ABCG2, ABHD12, ABHD16A, ABI3BP, ABL1, ACACB, ACE, ACKR1, ACLY, ACP1, ACP2, ACP3, ACP5, ACP6, ACRBP, ACTN1, ACTN4, ACVR1, ACVR1B, ACVR1C, ACVR2A, ACVR2B, ACVRL1, ADA, ADA2, ADAM10, ADAM12, ADAM17, ADAM23, ADAM28, ADAM8, ADAM9, ADAMDEC1, ADAMTS1, ADAMTS10, ADAMTS13, ADAMTS17, ADAMTS2, ADAMTS4, ADAMTS5, ADAMTS6, ADAMTS8, ADAMTSL4, ADGRE2, ADGRE3, ADGRE5, ADGRG1, ADGRG3, ADGRL1, ADH5, ADHFE1, ADK, ADM, ADM2, ADORA1, ADORA2A, ADORA2B, ADRA2A, ADRB1, ADRB2, AEBP1, AGA, AGER, AGGF1, AGPAT2, AGRN, AGRP, AHCY, AHR, AIMP1, AKR1A1, AKR1B1, AKR1C1, AKR1C2, AKR1C3, AKT1, AKT2, AKT3, ALCAM, ALDH16A1, ALDH1A1, ALDH1A2, ALDH1B1, ALDH2, ALDH3A2, ALDH3B1, ALDH4A1, ALDH5A1, ALDH6A1, ALDH7A1, ALDH8A1, ALDH9A1, ALOX12, ALOX15, ALOX15B, ALOX5, ALOX5AP, ALPL, AMD1, AMH, AMPD3, AMY2B, ANG, ANGPT1, ANGPT2, ANGPTL6, ANKK1, ANPEP, ANTXR2, ANXA1, ANXA2, AOAH, APAF1, APEX1, APH1A, APH1B, APOA2, APOBEC3A, APOBEC3G, APOD, APOL1, APOM, APP, AQP1, ARNT, ARSA, ARSG, ASGR1, ASIC1, ASIC3, ATF1, ATG4B, ATG4C, ATIC, ATM, ATP1A4, ATP1B1, ATP1B2, ATP1B3, ATP2A1, ATP2A2, ATP2A3, ATP2B2, ATP2B4, ATP2C1, ATP2C2, ATP7B, ATR, ATRAID, ATRN, AURKA, AURKB, AURKC, AXIN2, AXL, AZIN1, AZIN2, B2M, B4GALT1, BACE1, BACE2, BAD, BAMBI, BCAT1, BCL2, BCL2A1, BCL2L1, BCL2L2, BCR, BGLAP, BICD1, BIRC2, BIRC3, BIRC5, BLK, BLM, BMP1, BMP2K, BMP6, BMP8A, BMP8B, BMPR2, BOLA1, BOLA3, BPHL, BPI, BPNT1, BRAF, BRCA1, BRD2, BRD3, BRPF3, BRSK1, BRSK2, BSG, BST1, BST2, BTD, BTLA, BTN3A1, BTN3A2, BTN3A3, BTNL8, C1QA, C1QB, C1QC, C1QTNF6, C2, C3, C4A, C4B, C4BPA, C4BPB, C5, C5AR1, C6orf120, CA11, CA13, CA14, CA2, CA4, CA6, CA8, CACNA1A, CACNA1C, CACNA1D, CACNA1E, CACNA1H, CACNA1I, CACNA2D2, CACNA2D3, CACNA2D4, CACNB2, CACNB3, CACNB4, CACNG6, CACNG8, CAD, CALCRL, CALM1, CALM2, CALM3, CALU, CAMK1, CAMK1D, CAMK2D, CAMK2G, CAMK4, CAMKK1, CAMKK2, CAPN1, CAPN2, CAPNS1, CAPZA1, CAPZA2, CARM1, CASP1, CASP2, CASP3, CASP6, CASP7, CASP8, CASP9, CAT, CATSPER1, CATSPER2, CBLIF, CBLN3, CBR1, CBR3, CCDC3, CCL2, CCL25, CCL28, CCL8, CCN2, CCN3, CCNA1, CCNB1, CCND1, CCND2, CCND3, CCNE1, CCNE2, CCNH, CCNT1, CCR1, CCR10, CCR2, CCR3, CCR4, CCR5, CCR6, CCR7, CCR8, CCR9, CCRL2, CD101, CD109, CD14, CD151, CD160, CD164, CD164L2, CD177, CD180, CD1A, CD1B, CD1C, CD1E, CD2, CD200, CD200R1, CD207, CD209, CD22, CD226, CD244, CD247, CD248, CD27, CD274, CD28, CD300A, CD300C, CD300E, CD300LB, CD300LD, CD300LF, CD302, CD320, CD33, CD34, CD36, CD37, CD38, CD3D, CD3E, CD3G, CD4, CD40, CD44, CD46, CD47, CD48, CD5, CD52, CD53, CD55, CD58, CD59, CD6, CD63, CD68, CD7, CD70, CD72, CD79B, CD81, CD82, CD83, CD84, CD86, CD8A, CD8B, CD9, CD93, CD96, CDA, CDC25A, CDC25B, CDC42, CDC42BPA, CDC42BPB, CDC42BPG, CDC7, CDCP1, CDH1, CDH13, CDH2, CDK10, CDK11A, CDK11B, CDK12, CDK13, CDK14, CDK15, CDK17, CDK18, CDK19, CDK2, CDK20, CDK3, CDK4, CDK5R1, CDK6, CDK7, CDK8, CDK9, CDKL1, CDKL3, CDKN1A, CEACAM3, CEL, CELA1, CELSR1, CELSR2, CELSR3, CES1, CES2, CES4A, CETP, CFD, CGREF1, CHADL, CHEK1, CHEK2, CHGB, CHI3L1, CHI3L2, CHID1, CHIT1, CHL1, CHRNA10, CHRNA2, CHRNB1, CHRNB2, CHRNE, CHST10, CHST11, CHST12, CHST13, CHST2, CHST8, CHSY1, CHUK, CILK1, CILP, CISD1, CKLF, CLCF1, CLCN1, CLCN2, CLCN3, CLEC10A, CLEC11A, CLK4, CLSTN1, CLU, CMKLR1, CNDP1, CNGA1, CNGA4, CNP, CNR1, CNR2, CNTNAP3, COCH, COL10A1, COL11A2, COL13A1, COL15A1, COL17A1, COL18A1, COL19A1, COL1A1, COL23A1, COL24A1, COL26A1, COL27A1, COL4A1, COL4A2, COL4A3, COL5A1, COL5A2, COL5A3, COL6A1, COL6A2, COL6A3, COL7A1, COL8A2, COL9A2, COL9A3, COLQ, COMT, COQ8A, COQ8B, CORIN, COXFA4, CPA3, CPA5, CPAMD8, CPM, CPQ, CPT1A, CPT1B, CPT2, CPXM1, CR1, CR1L, CR2, CRB2, CREG1, CRELD2, CRHR2, CRIM1, CRISP2, CRISP3, CRISPLD2, CRTAM, CRTAP, CRY2, CSF1, CSF1R, CSF2RB, CSF3R, CSK, CSNK1A1, CSNK1A1L, CSNK1D, CSNK1E, CSNK1G1, CSNK1G2, CSNK1G3, CSNK2A1, CSNK2A2, CST3, CST7, CTBS, CTDSP1, CTLA4, CTNNB1, CTRC, CTSA, CTSB, CTSC, CTSD, CTSE, CTSF, CTSG, CTSH, CTSK, CTSS, CTSW, CTSZ, CX3CR1, CXCL1, CXCL10, CXCL16, CXCL5, CXCL6, CXCL8, CXCL9, CXCR1, CXCR2, CXCR4, CXCR6, CYB5D2, CYB5R3, CYP11A1, CYP17A1, CYP1B1, CYP21A2, CYP24A1, CYP26B1, CYP27A1, CYP2C8, CYP2D6, CYP2E1, CYP2J2, CYP2R1, CYP2S1, CYP2U1, CYP46A1, CYP4B1, CYP4F12, CYP4F22, CYP4F3, CYP4V2, CYP51A1, CYSLTR2, CYTL1, DAG1, DAGLA, DAGLB, DAPK1, DAPK2, DAPK3, DBH, DCK, DCLK2, DCPS, DCT, DDO, DDOST, DDR1, DEAF1, DEFA3, DEFA4, DERL1, DGAT1, DHCR7, DHFR, DHFR2, DHODH, DHRS1, DHRS12, DHRS13, DHRS3, DHRS4, DHRS4L2, DHRS7, DHRS7B, DHRS9, DKK2, DKK3, DLD, DLK1, DMKN, DMPK, DNAJB11, DNASE1, DNASE1L3, DNMT3A, DNMT3B, DNPEP, DOT1L, DPEP2, DPEP3, DPP4, DPP7, DPP8, DPP9, DPYD, DRAXIN, DRD4, DST, DSTYK, DUSP3, DUT, DYRK1A, DYRK1B, DYRK4, EBPL, ECE1, ECM1, ECRG4, EDAR, EDEM2, EDN1, EDN3, EEF2, EFEMP2, EFL1, EFNA1, EFNA5, EGF, EGFL8, EGLN1, EGLN2, EGLN3, EHMT1, EHMT2, EIF2AK1, EIF2AK2, EIF2AK3, EIF2AK4, EIF4A1, EIF4E, EIF4H, ELANE, ELOVL6, EMC10, EMID1, EMILIN2, ENC1, ENDOU, ENG, ENGASE, ENHO, ENPP1, ENPP2, ENPP3, ENPP5, ENTPD1, ENTPD6, EP300, EPAS1, EPDR1, EPHA1, EPHA10, EPHA4, EPHB1, EPHB2, EPHB3, EPHB4, EPHB6, EPHX1, EPHX2, EPOR, ERAP1, ERBB2, ERBB3, ERBIN, ERCC5, EREG, ERN1, ERO1A, ERP29, ERP44, ESAM, ESM1, ESR1, ESR2, ESRRA, EVI2B, EXTL2, F10, F11R, F12, F13A1, F2R, F2RL1, F2RL3, F5, F7, FAAH, FAM20A, FAM20C, FAM3B, FAM3C, FARS2, FAS, FASLG, FASN, FAT4, FBLN2, FBLN5, FBLN7, FBN1, FBN2, FBP1, FCAR, FCER1A, FCER2, FCGR1A, FCGR2A, FCGR2B, FCGR3A, FCGR3B, FCGRT, FCN1, FCRL2, FCRL3, FCRL5, FCRL6, FCRLA, FDFT1, FDPS, FER, FES, FFAR2, FFAR3, FFAR4, FGF17, FGF2, FGFBP2, FGFBP3, FGFR1, FGFR2, FGFR4, FGFRL1, FGL2, FGR, FKBP11, FKBP15, FKBP1A, FKBP1B, FKBP2, FKBP4, FKBP7, FKBP9, FKRP, FKTN, FLRT1, FLT1, FLT3, FLT3LG, FLT4, FMO4, FMO5, FN1, FNDC5, FNTA, FNTB, FOLR2, FOLR3, FOS, FPGS, FPR1, FPR2, FPR3, FST, FSTL1, FSTL3, FSTL4, FUCA1, FUCA2, FURIN, FXYD2, FYN, FZD3, GAA, GABBR1, GABRD, GABRR2, GAK, GALC, GALE, GALK1, GALNS, GALNT1, GALNT2, GANAB, GANC, GAPDH, GART, GAS6, GBA1, GBA2, GCK, GCLC, GDF11, GDF15, GDF7, GDF9, GFER, GFM2, GFOD2, GFPT1, GGCX, GGH, GGPS1, GGT1, GGT5, GGT7, GH1, GHRL, GIPR, GLB1, GLIPR1L1, GLO1, GLP1R, GLUL, GMNN, GNAS, GNLY, GNPTG, GNRH1, GNS, GP1BA, GP5, GPA33, GPBAR1, GPC1, GPC2, GPD2, GPI, GPLD1, GPM6A, GPNMB, GPR132, GPR141, GPR15, GPR153, GPR160, GPR161, GPR162, GPR17, GPR171, GPR183, GPR19, GPR20, GPR25, GPR27, GPR3, GPR35, GPR42, GPR55, GPR65, GPR68, GPR75, GPR83, GPR84, GPR85, GPX1, GPX2, GPX3, GPX4, GPX7, GREM2, GRIK1, GRIK3, GRIK4, GRIN2D, GRIN3A, GRIN3B, GRK3, GRK4, GRK5, GRK6, GRK7, GRM2, GRN, GSK3B, GSN, GSR, GSS, GSTA4, GSTCD, GSTK1, GSTM1, GSTM2, GSTM3, GSTM4, GSTM5, GSTO1, GSTO2, GSTP1, GSTZ1, GUCY1A1, GUCY2C, GUCY2D, GUSB, GYPA, GYPC, GYPE, GZMA, GZMB, GZMH, GZMK, GZMM, H1-0, H1-2, H1-4, H3-3A, H3-3B, H3C4, H4C16, H4C8, H6PD, HABP4, HAGH, HAPLN3, HBEGF, HCAR1, HCAR2, HCAR3, HCK, HCN3, HDAC1, HDAC10, HDAC3, HDAC4, HDAC7, HDGF, HEBP1, HEXA, HFE, HGF, HIF1A, HILPDA, HIPK1, HIPK2, HIPK3, HKDC1, HLA-C, HLA-DOB, HLA-DPA1, HLA-DPB1, HLA-DQA2, HLA-DRA, HLA-DRB5, HLA-G, HLCS, HMGB1, HMGCR, HMOX1, HNMT, HNRNPA1, HP, HPD, HPGD, HPGDS, HPSE, HPX, HRAS, HRH1, HRH4, HS3ST1, HSD17B1, HSD17B11, HSD17B14, HSD17B3, HSD17B7, HSD3B7, HSP90AA1, HSP90AB1, HSP90B1, HSPA1B, HSPA5, HSPB1, HSPG2, HSPH1, HTR3A, HTR3B, HTR6, HTRA1, HTRA3, HTRA4, HTT, HYAL3, IARS1, ICAM1, ICAM2, ICAM3, ICMT, ICOS, IDE, IDO1, IFI30, IFIT1, IFITM1, IFNAR1, IFNAR2, IFNG, IFNGR1, IFNGR2, IFNL1, IGF1R, IGF2, IGF2R, IGFALS, IGFBP2, IGFBP3, IGFBP4, IGFBP6, IGFBP7, IGLL1, IGLL5, IGSF11, IGSF8, IK, IKBKB, IL10, IL10RA, IL10RB, IL11RA, IL12A, IL12RB1, IL12RB2, IL15, IL15RA, IL16, IL17D, IL17RA, IL17RB, IL17RC, IL17RE, IL18, IL18BP, IL18R1, IL18RAP, IL1R1, IL1R2, IL1RAP, IL1RN, IL20RB, IL21R, IL23A, IL24, IL27, IL2RA, IL2RB, IL31RA, IL32, IL33R, IL34, IL4, IL40, IL4I1, IL4R, IL6, IL6R, IL6ST, IL7, IL7R, ILK, IMPA1, IMPA2, IMPDH1, IMPDH2, IMPG2, INHBB, INSL3, INSR, IRAK2, IRAK3, IRAK4, ISG15, ITGA1, ITGA10, ITGA2, ITGA3, ITGA4, ITGA5, ITGA6, ITGA7, ITGA9, ITGAD, ITGAE, ITGAM, ITGAV, ITGAX, ITGB1, ITGB2, ITGB3, ITGB5, ITGB7, ITIH2, ITIH3, ITIH4, ITK, ITLN1, ITM2B, ITPR1, ITPR2, ITPR3, IVNS1ABP, JAG1, JAK1, JAK2, JAK3, JAM2, JAM3, JAML, JUN, KALRN, KARS1, KAT2B, KBTBD11, KBTBD2, KBTBD7, KBTBD8, KCNA2, KCNA3, KCNA6, KCNB1, KCNC3, KCNC4, KCNE1, KCNG1, KCNG2, KCNH2, KCNH3, KCNH8, KCNJ10, KCNJ11, KCNJ12, KCNJ15, KCNJ2, KCNK13, KCNK17, KCNK5, KCNK6, KCNK7, KCNMA1, KCNN3, KCNN4, KCNQ1, KCNQ4, KCNQ5, KCNS1, KCNT1, KDM1A, KDM1B, KDM4C, KDSR, KEAP1, KHK, KIF11, KIR2DL1, KIR2DL3, KIR2DL4, KIR2DS4, KIR3DL1, KIR3DL2, KISS1R, KL, KLF5, KLHL12, KLHL17, KLHL18, KLHL2, KLHL20, KLHL21, KLHL22, KLHL24, KLHL25, KLHL26, KLHL27, KLHL28, KLHL29, KLHL3, KLHL30, KLHL32, KLHL33, KLHL35, KLHL36, KLHL5, KLHL6, KLHL7, KLHL8, KLHL9, KLK1, KLK14, KLKB1, KLRC1, KLRC2, KLRD1, KLRK1, KMO, KRT18, KSR1, KYNU, L3MBTL1, LACTB, LAD1, LAG3, LAIR1, LAIR2, LAMA2, LAMA5, LAMB2, LAMB3, LAMC1, LAMC3, LAMP3, LAP3, LARS1, LATS2, LCAT, LCN8, LDHA, LDHB, LDLR, LEAP2, LEFTY1, LEPR, LGALS1, LGALS3, LGALS3BP, LGALS8, LGALS9, LGMN, LGR4, LGR6, LIG1, LILRA1, LILRA2, LILRA4, LILRA5, LILRA6, LILRB1, LILRB2, LILRB4, LILRB5, LIMK1, LIMK2, LINGO2, LIPA, LIPC, LIPE, LIPH, LIPM, LIPN, LMAN1, LMCD1, LMNA, LMTK1, LMTK2, LMTK3, LNPEP, LOX, LOXL2, LOXL3, LPAR1, LPAR2, LPAR3, LPAR5, LPAR6, LPL, LRG1, LRP1, LRP8, LRPAP1, LRRC17, LRRC4, LRRC4B, LRRK1, LRRK2, LRRN1, LRRN3, LSS, LTA, LTA4H, LTB, LTB4R, LTB4R2, LTBP2, LTBP3, LTBP4, LTBR, LTF, LY75, LY86, LY9, LY96, LYG1, LYPD5, LYZ, MADCAM1, MAG, MAK, MAN2B1, MANBA, MANF, MAP2K1, MAP2K2, MAP2K3, MAP2K4, MAP2K5, MAP3K1, MAP3K10, MAP3K11, MAP3K12, MAP3K13, MAP3K14, MAP3K2, MAP3K3, MAP3K4, MAP3K5, MAP3K6, MAP3K7, MAP3K8, MAP3K9, MAP4K1, MAP4K2, MAP4K4, MAP4K5, MAPK1, MAPK11, MAPK13, MAPK14, MAPK3, MAPK6, MAPK7, MAPK8, MAPK9, MAPKAPK2, MAPKAPK3, MAPKAPK5, MARK2, MARK3, MARK4, MARS1, MASP2, MAST2, MAST3, MAST4, MASTL, MATK, MATN2, MBNL1, MBTPS1, MC1R, MCHR1, MCL1, MCOLN1, MCOLN2, MCOLN3, MDM2, ME1, MELTF, MERTK, METAP1, METAP2, METRN, MFAP1, MFGE8, MFNG, MGAM, MGAT4A, MGLL, MGMT, MGP, MGST1, MGST2, MGST3, MIF, MINK1, MINPP1, MITF, MKNK1, MKNK2, MLKL, MLX, MLYCD, MME, MMEL1, MMP1, MMP11, MMP14, MMP15, MMP17, MMP19, MMP24, MMP25, MMP9, MMRN1, MMRN2, MOK, MPI, MPL, MPO, MPZ, MPZL3, MR1, MRGPRE, MS4A1, MSLN, MSR1, MST1, MTAP, MTOR, MUC16, MUC4, MUC6, MVD, MYDGF, MYLK, MYLK4, MYO3B, NAAA, NAALAD2, NAGA, NAGLU, NAMPT, NAPSA, NAT1, NAXE, NCAM1, NCEH1, NCOA3, NCOR2, NCR1, NCR3, NCSTN, NDFIP1, NECTIN1, NECTIN2, NECTIN3, NEGR1, NEK1, NEK10, NEK11, NEK3, NEK4, NEK6, NEK7, NEK8, NEK9, NELL2, NENF, NETO2, NEU1, NFKB1, NFKBIA, NGFR, NID1, NID2, NISCH, NKTR, NLGN2, NLRP3, NMB, NMT1, NMUR1, NOD1, NOD2, NODAL, NOG, NOS2, NOS3, NOTCH1, NOTCH2, NOTCH4, NPC1, NPPA, NPTX2, NQO1, NQO2, NR1D1, NR1D2, NR1H2, NR1H3, NR1I2, NR1I3, NR2C1, NR2C2, NR2F6, NR3C1, NR3C2, NR4A2, NR6A1, NRBP1, NRG1, NRP1, NRXN1, NT5E, NTN1, NTNG1, NTSR1, NUAK1, NUAK2, NUCB1, NUCB2, NUP210, NUP62, OAS1, OBSCN, OCLN, ODC1, OGA, OLFM4, OLFML1, OLFML2A, OLFML2B, OLR1, OMG, OPN1SW, OPN3, OPRL1, ORM1, ORM2, OVCH1, OVGP1, OXER1, OXSR1, OXTR, P2RX1, P2RX4, P2RX5, P2RX6, P2RX7, P2RY1, P2RY12, P2RY13, P2RY14, P2RY2, P2RY6, P3H1, P4HA1, P4HTM, PAK1, PAK2, PAK4, PAM, PAOX, PARM1, PARP1, PARP2, PARP4, PASK, PCOLCE, PCOLCE2, PCSK5, PCSK6, PCSK7, PCYOX1, PCYOX1L, PDCD1, PDCD1LG2, PDCD4, PDE1B, PDE2A, PDE3B, PDE4A, PDE4B, PDE4D, PDE5A, PDE6B, PDE6C, PDE6D, PDE6G, PDE6H, PDE7A, PDE7B, PDE8A, PDE8B, PDE9A, PDF, PDGFA, PDGFB, PDGFC, PDGFD, PDIA3, PDIA6, PDK1, PDZD2, PEAK1, PEPD, PF4, PF4V1, PGD, PGF, PGGT1B, PGLYRP1, PGLYRP2, PHKG1, PHKG2, PHOSPHO1, PI16, PI3, PIGF, PIGK, PIGT, PIK3C2A, PIK3C2B, PIK3C3, PIK3CA, PIK3CB, PIK3CD, PIK3CG, PIK3IP1, PIK3R1, PIK3R4, PIM1, PIM3, PIN1, PINK1, PIP4K2C, PIP5K1A, PIP5K1C, PKD2, PKD2L1, PKD2L2, PKN1, PKN3, PLA2G12A, PLA2G15, PLA2G2C, PLA2G4A, PLA2G4B, PLA2G6, PLA2G7, PLAA, PLAT, PLAU, PLAUR, PLBD1, PLBD2, PLCG2, PLD1, PLD2, PLEK, PLGLB1, PLIN2, PLK1, PLK2, PLK3, PLOD1, PLSCR1, PLTP, PLXNB1, PLXNC1, PMEL, PMP22, PNMT, PNP, PODN, POGLUT1, POLB, POLD1, POLE, POMC, PON2, POR, PPARA, PPARD, PPARG, PPAT, PPIA, PPIB, PPID, PPIE, PPIF, PPIG, PPIH, PPIL1, PPIL2, PPIL3, PPIL6, PPM1B, PPME1, PPOX, PPP1CA, PPP3CA, PPP5C, PPT1, PPWD1, PRADC1, PRB3, PRCP, PREP, PRF1, PRG4, PRKAA1, PRKAB1, PRKCA, PRKCB, PRKCD, PRKCE, PRKCH, PRKCI, PRKCQ, PRKCSH, PRKCZ, PRKD1, PRKD2, PRKD3, PRKG1, PRKG2, PRLR, PRMT3, PRNP, PROC, PROCR, PROK2, PROS1, PROZ, PRP4K, PRPF4, PRR29, PRR4, PRRT3, PRSS22, PRSS3, PRSS33, PRSS36, PRSS53, PRTN3, PSAP, PSEN1, PSEN2, PSENEN, PSKH1, PSMA2, PSMA4, PSMA6, PSMA7, PSMB1, PSMB10, PSMB11, PSMB4, PSMB5, PSMB6, PSMB7, PSMB8, PSMB9, PSMG3, PSPN, PTAFR, PTGDR, PTGDR2, PTGDS, PTGER2, PTGER4, PTGES, PTGFR, PTGFRN, PTGIR, PTGS1, PTGS2, PTH2R, PTK2, PTK2B, PTK6, PTK7, PTP4A1, PTP4A2, PTPN1, PTPN11, PTPN12, PTPN13, PTPN2, PTPN22, PTPN7, PTPRA, PTPRB, PTPRC, PTPRF, PTPRG, PTPRJ, PTPRN, PTPRS, PTX3, PVR, PXDN, PXDNL, PYGL, QDPR, QPCT, QSOX1, QSOX2, RAB35, RAD51, RAF1, RAMP1, RAMP3, RANBP2, RARA, RARB, RARG, RASGRP3, RB1, RBBP9, RCE1, RECQL, RELA, RELT, RET, RETN, REV3L, RGS12, RHCE, RHD, RIOK1, RIOK2, RIOK3, RIPK1, RIPK2, RIPK3, RIPK4, RLN1, RLN2, RNASE1, RNASE2, RNASE3, RNASE6, RNASEH1, RNASET2, RNLS, RNPEP, ROCK1, ROCK2, ROR1, ROR2, RORA, RORC, RPN1, RPN2, RPS6KA1, RPS6KA2, RPS6KA4, RPS6KA5, RPS6KB1, RPS6KB2, RPS6KL1, RRM1, RRM2B, RSPO4, RTN3, RTN4, RTN4R, RTN4RL1, RXFP2, RXRA, RYK, RYR1, RYR2, S100A12, S100A13, S100A8, S100A9, S100B, S1PR1, S1PR2, S1PR3, S1PR4, S1PR5, SAE1, SAMD1, SARAF, SBK1, SCARB1, SCD, SCD5, SCG5, SCGB1C1, SCGB3A1, SCGB3A2, SCN2B, SCN3A, SCN4A, SCN5A, SCN8A, SCN9A, SCNN1A, SCNN1D, SCP2, SCPEP1, SDC2, SDC4, SDR42E1, SECTM1, SELENOS, SELL, SELP, SLC18A1, SLC18A2, SLC1A3, SLC1A7, SLC22A1, SLC22A14, SLC22A15, SLC22A16, SLC22A17, SLC22A3, SLC22A31, SLC22A4, SLC22A5, SLC24A1, SLC27A1, SLC27A4, SLC28A3, SLC29A1, SLC29A2, SLC29A3, SLC2A1, SLC2A4, SLC2A5, SLC39A6, SLC3A2, SLC40A1, SLC41A2, SLC44A1, SLC47A1, SLC4A1, SLC5A10, SLC5A11, SLC5A2, SLC5A3, SLC5A6, SLC5A9, SLC67A1, SLC6A12, SLC6A13, SLC6A16, SLC9A1, SLC9A3, SLCO3A1, SLCO4A1, SLCO4C1, SLCO5A1, SLK, SLPI, SMAD3, SMC3, SMG1, SMO, SMPD1, SMPD2, SMPDL3A, SMPDL3B, SNAP23, SNAP29, SNCA, SNRK, SOAT1, SOAT2, SOD1, SORD, SPACA3, SPARC, SPEG, SPHK1, SPINK2, SPINT1, SPINT2, SPOCK1, SPOCK2, SPON2, SPP1, SPX, SQLE, SRC, SRD5A1, SRD5A3, SRGN, SRM, SRPK1, SRPK2, SSR1, ST14, ST3GAL1, ST3GAL2, ST3GAL4, ST6GAL1, STAT1, STAT3, STAT5A, STAT5B, STAT6, STIM2, STK10, STK11, STK17A, STK17B, STK24, STK25, STK3, STK32B, STK32C, STK33, STK35, STK36, STK38, STK38L, STK39, STK4, STK40, STKLD1, STX1A, STYK1, SUCNR1, SULT1A1, SULT1B1, SULT2B1, SUMF1, SV2A, SYK, TAB1, TAC3, TAC4, TACR2, TAF1A, TAFA1, TAOK3, TAPBPL, TARS1, TAS1R3, TBK1, TBXA2R, TBXAS1, TCN1, TCN2, TDP1, TEC, TECTA, TEK, TESK1, TESK2, TEX101, TEX14, TF, TFF3, TFPI, TFRC, TG, TGFA, TGFB2, TGFB3, TGFBI, TGFBR1, TGFBR2, TGFBR3, TGM1, TGM2, TGM3, THBD, THBS1, THBS2, THBS3, THBS4, THNSL2, THRA, THRB, TIE1, TIMP2, TIMP3, TK1, TK2, TKT, TLK1, TLR1, TLR10, TLR2, TLR3, TLR4, TLR5, TLR6, TLR9, TM2D1, TM4SF1, TMED1, TMED10, TMED9, TMEM123, TMEM9B, TMIGD2, TNF, TNFAIP2, TNFAIP6, TNFRSF10A, TNFRSF10B, TNFRSF10C, TNFRSF10D, TNFRSF11A, TNFRSF13B, TNFRSF13C, TNFRSF14, TNFRSF17, TNFRSF18, TNFRSF19, TNFRSF1A, TNFRSF1B, TNFRSF21, TNFRSF25, TNFRSF4, TNFRSF8, TNFRSF9, TNFSF10, TNFSF12, TNFSF13, TNFSF13B, TNFSF14, TNFSF4, TNFSF8, TNIK, TNK1, TNK2, TNKS, TNNC1, TNXB, TOP1MT, TOP2B, TOR2A, TP53, TPBG, TPCN1, TPCN2, TPH1, TPMT, TPO, TPP1, TPSAB1, TPSD1, TRAP1, TREM1, TRIB3, TRIO, TRPC1, TRPC3, TRPC6, TRPM2, TRPM4, TRPM6, TRPM7, TRPV1, TRPV2, TRPV3, TRPV4, TRPV5, TRPV6, TSG101, TSHR, TSPEAR, TSPO, TSSK4, TSSK6, TTBK2, TTK, TTL, TTN, TUB, TUBA1A, TUBA1B, TUBA1C, TUBA4A, TUBB, TUBB1, TUBB2A, TUBB2B, TUBB4A, TUBB6, TUBD1, TUBE1, TUBG2, TUFT1, TULP2, TULP3, TWSG1, TXK, TXN, TXNDC12, TXNRD2, TXNRD3, TYK2, TYMP, UBA2, UBA6, UBE2N, UCHL1, UCHL3, UGCG, UGGT1, UGT2B11, UGT2B17, UGT2B28, UGT8, UHMK1, ULBP2, ULK1, ULK2, ULK3, ULK4, UMPS, UPK3A, UPP1, UQCC3, USP47, USP7, UTP11, UTS2, VAMP1, VAMP2, VAMP8, VASH1, VCAM1, VCL, VCP, VDR, VEGFA, VEGFB, VIM, VIPR1, VIPR2, VIT, VKORC1, VKORC1L1, VMO1, VN1R1, VPREB1, VRK1, VRK2, VSIG2, VSIR, VSTM1, VWF, WDR1, WDR5, WEE1, WFIKKN1, WNK1, WNK2, WNT10A, WNT10B, WNT11, WNT16, WNT3, WNT5B, WNT7A, XBP1, XCL1, XCL2, XCR1, XYLT1, YARS1, YES1, YWHAG, ZAP70, ZP3
Column: table_s5_outcome_eqtlgen_drug_ed_qfaf056.xlsx-main-Supplementary_Table_S5_The_extensive_outcomes_pertaining_to_the_complete_mendelian_randomization_results

Paper: PMC12358251 (part 1 of 3)
